Paper: PMC12816653
Gene lists read by software from the paper's tables and supplementary files (Rummagene). Names were converted to human gene symbols, whatever the organism studied; row order is not kept.

Column: 41467_2025_67364_MOESM7_ESM.xlsx-Fig_5d-Target
Genes (5): GPX4 MT-CO2 TFRC VDAC2 VDAC3
